Paper: PMC3079719 (part 3 of 3)
Gene lists read by software from the paper's tables and supplementary files (Rummagene). Names were converted to human gene symbols, whatever the organism studied; row order is not kept.

Column: pone.0018516.s001.xls-BCLC_stage_C_HCC-Protein2
Genes (995): ABAT, ABCB1, ABCC3, ABCG1, ABCG5, ABI2, ACADM, ACBD3, ACLY, ACY3, ADA, ADD3, ADH1A, ADH1B, ADRB2, ADSS1, AFF3, AFP, AGA, AGAP1, AGFG1, AGTR1, AHNAK, AKAP9, AKR7A3, AKT1S1, ALAD, ALB, ALCAM, ALDH2, ALDH3A1, ALDOA, ALDOB, AMBP, ANGPT1, ANGPTL1, ANKRD12, ANPEP, ANXA2, AP2B1, APOA1, APOA4, APOB, APOBEC3G, APOC3, APOF, APOH, AQP1, AR, ARG2, ARHGAP5, ARHGEF11, ARID1B, ARID4B, ASAP1, ASAP2, ASCL1, ASL, ASPA, ASS1, ATF3, ATF6, ATIC, ATP1A1, ATP5IF1, ATP5MC3, ATP6AP1, ATXN1, AURKA, AURKB, AVPR1A, AXL, AZGP1, B4GALT1, BAAT, BACE2, BAG3, BARD1, BAX, BCAT1, BCHE, BCL2L10, BCL6, BCR, BHLHE40, BHMT, BICD2, BIN1, BIRC3, BIRC5, BKGD, BMP2, BMPR2, BRD7, BSG, BTG3, BUB1, BUB1B, C1QA, C1QB, C1QTNF1, C1R, C1S, C5, C8A, C9, CA12, CAD, CADM1, CANT1, CAPG, CAPN3, CASP1, CASP2, CASP8, CAT, CBL, CBS, CBX1, CBX3, CBX4, CBX5, CCL19, CCL2, CCL4, CCL5, CCNA2, CCNB1, CCNE1, CCNG2, CCR1, CD14, CD163, CD2, CD27, CD36, CD3E, CD46, CD69, CD74, CD84, CD8A, CDA, CDC20, CDC25B, CDC25C, CDC37L1, CDC42, CDC42BPA, CDC45, CDC5L, CDC6, CDC7, CDC73, CDCA8, CDH1, CDK16, CDK4, CDK5, CDK5RAP2, CDK6, CDKN2A, CDKN2C, CDKN3, CENPA, CENPE, CENPF, CENPH, CEP70, CETP, CFB, CFH, CFHR4, CFL1, CFLAR, CFTR, CHEK1, CHI3L1, CHMP4C, CHN2, CIDEB, CKAP2, CKAP5, CKS1B, CKS2, CLDN1, CLEC3B, CLEC4G, CLEC4M, CLK2, CLSTN1, CLU, CNDP1, CNOT6, COIL, COL12A1, COL1A1, COL1A2, COL3A1, COL4A1, COL4A2, COL4A5, COL5A1, COL6A3, CPB2, CPE, CPNE2, CPSF1, CPSF6, CPT2, CRP, CRYAA, CS, CSE1L, CSF2RB, CSNK1A1, CSNK1D, CSNK1E, CSRP1, CTH, CTLA4, CTNNB1, CTPS2, CTSA, CTSB, CTSC, CTSS, CUL4A, CXCL1, CXCL10, CXCL12, CXCL2, CXCL5, CXCL6, CXCL8, CXCR2, CXCR4, CYBA, CYBB, CYC1, CYP2C9, CYP3A4, CYP3A7, CYP4F2, CYP4F3, CYP7A1, DAB2, DAXX, DBH, DBN1, DCN, DCXR, DDX17, DGAT1, DGKZ, DIO1, DMD, DNAAF5, DNMT1, DNMT3A, DPP4, DPT, DTNA, DUSP1, DUT, DVL3, DYNC1H1, EBF1, ECT2, EED, EFNB2, EGR1, EHD3, EHMT2, EID2B, EIF1AY, EIF3E, ENAH, ENO1, ENO3, ENPEP, ENTR1, EPCAM, EPOR, ERBB3, ESR1, ETS2, EXOSC4, EXPH5, EZH2, F11, F12, F13A1, F2, F2RL1, F5, F7, F8, F9, FABP4, FANCD2, FANCG, FAP, FAS, FASN, FBLN1, FBP1, FCGR1A, FCGR2B, FCN1, FCN2, FCN3, FEN1, FERMT2, FEZ1, FGF13, FGFR4, FIGNL1, FKBP1A, FLAD1, FN1, FNTA, FNTB, FOS, FOSB, FOXM1, FOXP1, FPR2, FST, FUS, FYN, FZD6, G6PC1, G6PD, GABARAPL1, GADD45A, GADD45B, GADD45G, GATM, GBP1, GBP3, GBP5, GCDH, GCH1, GCHFR, GGA1, GGA3, GGH, GHR, GIPC2, GJA1, GLA, GLS, GLS2, GLUD1, GLUD2, GLYAT, GM2A, GMNN, GNA12, GNA14, GNAI1, GNAO1, GNMT, GPAA1, GPC3, GPHN, GPM6A, GPSM2, GPX2, GRB2, GRHL1, GRIA3, GRK3, GRK5, GSPT1, GSTA1, GSTA4, GSTZ1, GTPBP4, GZMA, H2AX, H2AZ1, H2BC21, H3C10, HAVCR2, HBA1, HBA2, HBB, HBD, HBG2, HCLS1, HDAC2, HDAC6, HELLS, HEY1, HGD, HGF, HGFAC, HGS, HIBADH, HIGD1A, HIP1, HLA-A, HLA-B, HLA-C, HLA-DMA, HLA-DPA1, HLA-DQA1, HLA-DQB1, HLA-DRA, HLA-F, HMGA1, HMGB2, HMGN1, HMOX1, HNRNPU, HOMER1, HPR, HPX, HRAS, HRG, HSD17B14, HSD17B4, HSF1, HSF2, HSP90AB1, HSPA1A, HSPA1B, HSPA4, HSPA4L, HSPB1, HSPB8, HSPD1, ICAM1, ICAM3, ID2, IDO1, IFI16, IFIT3, IFITM1, IFNAR1, IFNGR1, IFT57, IGF1, IGF2, IGFBP1, IGFBP3, IGFBP4, IGFBP5, IL13RA1, IL1B, IL1RAP, IL23A, IL33, IL6ST, ILF3, INHBE, INSR, IRAK1, IRAK2, IRF1, IRF5, ITCH, ITGA2, ITGA6, ITGA9, ITGAV, ITGB2, ITGB3BP, ITK, ITLN1, IVD, JUN, JUNB, KALRN, KANSL1, KCNJ8, KCNK1, KCNMA1, KCNN2, KHDC4, KHDRBS1, KHDRBS3, KHK, KIF11, KIF15, KIF23, KIF2A, KIF2C, KIF5B, KIT, KITLG, KLKB1, KLRD1, KNG1, KNTC1, KPNA2, KPNB1, KRAS, KRT19, KSR1, LAMA4, LASP1, LBR, LCK, LCN2, LCP1, LCP2, LDLR, LEF1, LEPR, LGALS3, LGALS3BP, LIFR, LIMA1, LMNA, LMNB1, LOX, LPA, LTK, LY6E, LYN, MAD2L1, MAFB, MAFF, MAGI2, MAML2, MAOA, MAP1B, MAP2, MAP2K1, MAP3K5, MAP3K7, MAPK1, MAPK9, MAPKAPK2, MARCKS, MASP1, MASP2, MATN2, MATR3, MBL2, MBP, MCL1, MCM10, MCM2, MCM3, MCM4, MCM5, MCM6, MCM7, MDC1, MDK, MED1, MED12, MED14, MED28, MED6, MEP1A, MEP1B, MET, METTL8, MGST1, MID1, MIF, MIF4GD, MKI67, MLLT10, MLLT3, MME, MMP1, MMP12, MMP2, MMP9, MMUT, MPDZ, MPZL1, MRPL10, MRPL9, MSH2, MSI2, MST1, MT2A, MTHFD1, MTMR2, MTUS1, MUC20, MX1, MYH10, MYO6, NAP1L1, NASP, NBN, NBR1, NCAPD2, NCOA2, NCOA3, NCOA6, NCOR1, NDC80, NDE1, NEDD4L, NEDD9, NEK2, NELFE, NES, NFAT5, NFATC3, NFYA, NGFR, NIN, NIPBL, NLRP1, NME1, NOTCH3, NPHP3, NPM1, NPR2, NPR3, NQO1, NR1H4, NR1I2, NR2F1, NR3C2, NRCAM, NRG1, NTAQ1, NUF2, NUP62, OAT, OGT, OLFML3, OPTN, ORC6, OSBPL3, P4HA2, PABPC1, PAFAH1B3, PAG1, PAH, PAK1, PBK, PBLD, PBX2, PBXIP1, PCBP2, PCK1, PCNA, PCSK6, PDCD2, PDCD5, PDCD6, PDE2A, PDGFA, PDGFC, PDGFRA, PDK4, PEA15, PEBP1, PECAM1, PER1, PFN2, PHYKPL, PIAS3, PIGR, PIGU, PIK3R1, PKM, PLA2G2A, PLA2G4C, PLAC8, PLAGL1, PLAT, PLAUR, PLCB1, PLCG1, PLD1, PLEK, PLEKHF2, PLG, PLIN2, PLK1, PLK4, PLP2, PLSCR4, PLXNA1, POLA1, POLR2K, PON1, POU2AF1, PPARA, PPARGC1A, PPFIBP1, PPIA, PPM1A, PPOX, PPP1R16A, PPP1R9A, PPP2R1B, PRC1, PRKAB1, PRKAG2, PRKAR2A, PRKAR2B, PRKCA, PRKCB, PRKCD, PRKCE, PRKD2, PRKDC, PRMT2, PROS1, PROZ, PRPF40A, PRUNE1, PSME3, PSPH, PTBP2, PTCH1, PTGS1, PTGS2, PTK2, PTMA, PTN, PTP4A3, PTPN1, PTPRB, PTPRC, PTTG1, PVALB, PYCR3, PZP, QDPR, RAB17, RAB4A, RACGAP1, RAD54B, RALA, RALBP1, RALGDS, RALGPS2, RAMP3, RAN, RAP1GAP, RAP2A, RDH5, RECK, RECQL, RELN, REPS2, RET, RFC3, RFC4, RGS1, RGS10, RGS2, RHEB, RHOB, RHOQ, RIF1, RIOX2, RIPK2, ROBO1, RPL5, RPS6KA3, RRAGC, RRAS2, RRM1, RRM2, RRM2B, RUNX3, RWDD2B, RXRA, S100A10, S100A11, S100A12, S100A6, S100A8, S100A9, S100P, SAA1, SAA4, SAP30, SCAMP1, SCARA5, SCD, SCP2, SDSL, SELE, SEMA6A, SEPTIN4, SEPTIN8, SERPINA1, SERPINA5, SERPINA7, SERPINC1, SERPINE1, SERPING1, SERPINI1, SETDB1, SF1, SF3A2, SF3B4, SFN, SH3KBP1, SHARPIN, SHBG, SHC1, SIGIRR, SIX1, SKAP1, SKAP2, SLAMF7, SLC12A2, SLC16A10, SLC1A1, SLC1A2, SLC2A2, SLC31A1, SLC40A1, SLC44A5, SLC4A4, SLPI, SMAD2, SMAD5, SMARCA4, SMARCC1, SMARCE1, SMC3, SMC4, SMS, SMURF2, SNAP25, SNRPA, SNRPB, SNRPD1, SNRPD2, SNTB1, SNTB2, SOCS2, SOCS3, SOD2, SORD, SORL1, SORT1, SOS1, SOX9, SP100, SPAG4, SPAG9, SPARC, SPART, SPP1, SPTBN1, SQSTM1, SRRM2, SSB, SSX2, ST6GAL1, STAM, STAMBPL1, STAT1, STAT2, STK17A, STK17B, STK3, STK4, STMN1, STRN4, SUB1, SULT1C2, SULT1E1, SULT2A1, SUZ12, SYNCRIP, SYNE1, SYNJ2, SYNRG, SYT1, SYT9, TACC3, TAF1A, TAF4, TAF6, TAP1, TAP2, TASOR2, TAX1BP3, TBL1X, TBL1XR1, TBX3, TBXA2R, TCEA2, TCERG1, TCF3, TCF7L2, TEK, TERF1, TES, TESC, TFPI, TFPI2, TFRC, TGFB1, TGFB1I1, TGFBR1, TGS1, THBS1, THBS2, THRSP, THY1, TIAM1, TJP2, TK1, TKT, TLR3, TLR4, TM4SF1, TMF1, TMOD1, TMPO, TMPRSS2, TNFRSF10A, TNFRSF10D, TNFRSF11B, TNFRSF25, TNFSF10, TNFSF13B, TNPO1, TOB1, TOLLIP, TOP1, TOP2A, TOPBP1, TP53, TP53BP2, TPD52, TPD52L1, TPM1, TPM2, TPX2, TRAF5, TRIM11, TRIM22, TRIM24, TRIM28, TRIM31, TRIM39, TRIM55, TRIM59, TRIM6, TRIP13, TRPC1, TRPV2, TRRAP, TSPAN1, TTF2, TTR, TUBA1B, TUBA4A, TUBB3, TUBG1, TYMS, U2AF2, UBAP2L, UBD, UBE2C, UBE2I, UBQLN4, UBR5, UCK2, UGP2, UGT2B17, UPF3B, UTP14A, UTRN, VAV3, VCAN, VIM, VIPR1, VWF, WASF2, WDR47, WNK1, WWC1, XRN1, YES1, YWHAB, YWHAG, YWHAZ, ZFP36, ZFP64, ZHX2, ZWINT

Column: pone.0018516.s002.xls-Initially_from_Hepatitis_C-Protein1
Caption: HCC and 1186 interactions were recognized as deregulated initially from BCLC C HCC (Supplementary **Data S2**)  Progression-related sub networks in the progression of HCV induced hepatocarcinogenesis.(XLS)  Click here for additional data file
Genes (36): AQP1, ASCL1, CASP1, CCL19, CCL5, CD74, CHI3L1, CNDP1, CRP, CTSC, CXCL10, CXCL8, F11, GZMA, HGF, HLA-B, HSD17B14, ITCH, KCNN2, LEF1, LEPR, LGALS3BP, MAP2, PDGFA, PLA2G2A, PSPH, PTPRC, S100A12, S100A8, S100P, SERPINE1, SLC1A2, SOD2, STAT1, TFRC, THBS1

Column: pone.0018516.s002.xls-Initially_from_Hepatitis_C-Protein2
Genes (40): AQP1, ASCL1, CASP1, CCL19, CCL5, CD74, CHI3L1, CNDP1, COL1A1, CRP, CTSC, CXCL10, CXCL8, F11, GZMA, HGF, HLA-B, HLA-DPA1, HLA-DQA1, HLA-DQB1, HSD17B14, ITCH, KCNN2, LEF1, LEPR, LGALS3BP, MAP2, PDGFA, PIGR, PLA2G2A, PSPH, PTPRC, S100A12, S100A8, S100P, SERPINE1, SLC1A2, SOD2, STAT1, TFRC

Column: pone.0018516.s002.xls-Initially_from_Cirrhosis-Protein1
Genes (22): BCHE, CCL5, CD69, CFTR, COL4A1, COL4A2, CXCR4, ESR1, GNMT, GPX2, HGD, LUM, MID1, PDGFRA, PDK4, PLA2G2A, STAT1, THBS2, TNFRSF10A, TRAF5, VCAN, VWF

Column: pone.0018516.s002.xls-Initially_from_Cirrhosis-Protein2
Genes (21): BCHE, CD69, CFTR, COL1A1, COL1A2, COL4A1, COL4A2, CXCR4, ESR1, GNMT, GPX2, HGD, MID1, PDGFRA, PDK4, STAT1, THBS2, TNFRSF10A, TRAF5, VCAN, VWF

Column: pone.0018516.s002.xls-Initially_from_BCLC_stage_0_HCC-Protein1
Genes (175): ABAT, ACLY, ADRA1A, ADSS1, AGA, ALB, ALDOB, ANGPT1, ASS1, ATR, ATXN1, AZGP1, BCL2L10, C1S, C7, CADM1, CAT, CBFA2T2, CBX3, CCNB2, CD36, CD46, CDH1, CDK6, CDKN2A, CDKN2C, CENPF, CHD9, CHN2, CIDEB, CLDN1, CLEC4G, CLEC4M, CLU, COL1A2, CTH, CTNNB1, CTSB, CXCL12, CXCL8, CXCR2, CXCR4, DAB2, DBH, DCN, DDX3Y, DPT, DVL3, EGR1, EIF5, ENAH, ENPEP, ESR1, ETS2, F11, FBP1, FCGR2B, FCN1, FCN2, FCN3, FEZ1, FN1, FOS, FUS, GADD45B, GCHFR, GHR, GLUD1, GLUD2, GNAO1, GPC3, GPLD1, GSTZ1, HBA1, HBA2, HBB, HBG2, HEY1, HGF, HGS, HIBADH, HMOX1, HSP90AB1, HSPA4, ICAM1, IFNAR1, IGF1, IGF2, IGFALS, IGFBP3, IL1RAP, IL6ST, INHBE, INSR, KHDRBS1, KHK, KLF6, KPNA2, KPNB1, KRAS, LCN2, LEF1, LMNA, MAOA, MAP2K1, MAPKAPK2, MARCKS, MBL2, MCM4, MDK, NCOA2, NCOA3, NCOR1, NEK2, NPHP3, NR1H4, NR1I3, OAT, PEA15, PECAM1, PFN2, PLA2G2A, PLA2G4C, PON1, PPARA, PPFIBP1, PPP2R1B, PRKAR2B, PRKDC, PRPF40A, PTK2, PTPRC, RACGAP1, RALBP1, RAP2A, RECQL, RELN, RGS5, RRM1, S100A10, S100A9, SCAMP1, SERPINE2, SGO2, SH3KBP1, SHBG, SMARCA4, SMURF2, SNTB2, SOCS2, SOS1, SPEN, SQSTM1, STAT1, SYNC, SYT9, TAF15, TAPBP, TBL1XR1, TFPI2, TGFBR1, THBS1, THRSP, THY1, TKT, TNFRSF10D, TNPO1, TOP1, TPD52L1, TPM2, TPR, TRIB1, UGP2, YWHAB, ZHX2

Column: pone.0018516.s002.xls-Initially_from_BCLC_stage_0_HCC-Protein2
Genes (164): ABAT, ACLY, ADSS1, AGA, ALB, ALDOB, ANGPT1, APOA4, ASS1, ATXN1, AZGP1, BCL2L10, C1S, CADM1, CAT, CBX3, CCNB1, CD36, CD46, CDH1, CDK6, CDKN2A, CENPF, CHN2, CIDEB, CLDN1, CLEC4G, CLEC4M, CLU, COL1A1, COL1A2, COL3A1, COL4A1, COL4A2, CRP, CTH, CTNNB1, CTSB, CXCL12, CXCL2, CXCL6, CXCR2, CXCR4, CYBB, CYP2C9, DAB2, DBH, DCN, DTNA, DUT, DVL3, EHMT2, EIF1AY, ENPEP, ESR1, F11, FBP1, FCN1, FCN3, FN1, FNTB, FOS, FUS, GCHFR, GHR, GLUD1, GLUD2, GNAO1, GSTZ1, HBA1, HBA2, HBB, HBG2, HEY1, HGF, HIBADH, HLA-C, HMOX1, HSP90AB1, HSPA4, HSPD1, ICAM1, IFI16, IGF1, IGF2, IGFBP3, IL1B, INHBE, INSR, ITGA6, KHDRBS1, KHK, KPNA2, LCN2, LEPR, LIFR, LMNA, LY6E, MAOA, MAP2K1, MAPKAPK2, MASP1, MBL2, MCM4, MDK, MYO6, NCOA3, NCOR1, NDC80, NEK2, NPHP3, OAT, OLFML3, OSBPL3, PECAM1, PFN2, PLA2G4C, PLD1, PON1, PPARA, PPFIBP1, PPP2R1B, PRKAR2B, PRKDC, PRPF40A, PTK2, PTPRC, PTTG1, RAP2A, RECQL, RELN, RHEB, RRM1, RRM2, S100A10, S100A8, S100A9, SCAMP1, SF1, SF3A2, SHBG, SMARCC1, SNTB2, SOCS2, SOS1, SOX9, SQSTM1, SYT9, TBL1X, TFPI, TFPI2, TGFBR1, THRSP, THY1, TKT, TMF1, TNFRSF10D, TNPO1, TOP1, TPD52L1, TPM1, TPM2, UGP2, ZHX2

Column: pone.0018516.s002.xls-Initially_from_BCLC_stage_A_HCC-Protein1
Genes (99): ADAMTS1, ADH1A, ALDH3A1, AR, ARHGEF11, ATF3, AURKA, BIRC5, BUB3, C1R, C2, C8A, CAP2, CASP1, CCL2, CCL4, CCR1, CD1D, CD84, CDA, CDC37L1, CDKN2A, CLU, CRLS1, CRYAA, CTSB, CTSS, CXCL12, DAB2, DEFB1, DIO1, DPP4, ECM1, EGR1, ETS2, EZH2, FBLN1, FEZ1, FN1, FOS, GCH1, GGA1, GLS2, GNAI1, GNAO1, HGFAC, HGS, IL33R, ITGA9, JUN, KCNJ8, KIF11, KPNA2, LCP1, LCP2, MASP1, MATN2, MCM4, MCM5, MCM6, MCM7, MDK, MMUT, MNDA, MT1F, MT1G, MT2A, NAB1, NAP1L1, NBR1, NDC80, OGT, PBX1, PCOLCE, PPARA, PPOX, PRKDC, PTPRC, RPL5, SEPTIN4, SERPINE1, SMURF2, SOCS3, SPP1, SQSTM1, SRGAP2, SRGN, TBX3, TEK, THBS1, TIAM1, TNFRSF11B, TPM1, TRIM11, TRRAP, TTR, UBE2C, UBQLN4, YWHAB

Column: pone.0018516.s002.xls-Initially_from_BCLC_stage_A_HCC-Protein2
Genes (84): ABCB1, ADH1A, AHNAK, ALB, ALDH3A1, AR, ARHGEF11, BIRC5, BUB1B, C1R, C9, CCL2, CCL4, CCR1, CD84, CDA, CDC37L1, CDKN2A, COL3A1, CRYAA, CSNK1A1, CXCL12, CXCL8, DCN, DIO1, ECT2, EGR1, ESR1, FBLN1, FN1, GCH1, GGA1, GNAI1, HGF, HLA-DRA, HMGB2, IL33, INSR, ITGA9, JUN, KCNJ8, KIF11, KPNA2, LCP1, LMNA, MASP1, MATN2, MBL2, MCM6, MCM7, MMUT, MT2A, NAP1L1, NBR1, NUF2, OGT, PAG1, PPOX, PRPF40A, PTGS2, PTPRC, RALGPS2, RECQL, RIF1, ROBO1, RPL5, SEPTIN4, SHBG, SKAP1, SLPI, SPART, SUZ12, TBX3, TEK, THBS1, TIAM1, TOP1, TRIM11, TTR, UBE2C, UBQLN4, UGT2B17, VCAN, VWF

Column: pone.0018516.s002.xls-Initially_from_BCLC_stage_B_HCC-Protein1
Genes (114): ANGPTL3, ANPEP, APOA1, AR, ARL4A, ASL, ASXL2, ATXN1, BMPR2, C1QB, C1QC, C1R, C5, C7, CBS, CCAR1, CCR1, CD24, CD47, CD8A, CDK6, CDKN2A, CKS1B, CSE1L, CSF2RB, CTPS2, CTSB, CYBB, DCLRE1C, DHX30, DNMT3A, DNMT3L, EGR1, ESR1, ETS2, F5, F8, FYB1, GGA1, GMNN, GPLD1, H1-2, H2AZ1, HAMP, HAVCR2, HMMR, HRAS, HSP90AB1, IFT57, IGF1, INSR, KCNK1, KPNA2, LCP2, LGALS3BP, LIMS1, LOX, LYN, MAD2L1, MAFB, MAL2, MBP, MCM3, MCM5, MDK, MED1, MELK, MKI67, MTMR2, NDRG1, NMT2, NPR2, NR1I3, NR5A2, OAT, PDIA5, PLEK, PPARGC1A, PPP2R1B, PRKAR2A, PRMT2, PRPF40A, PRUNE1, PTPRC, PTTG1, RAB4A, RAD54B, RPL5, S100A8, SDSL, SETDB1, SFN, SGK1, SKAP1, SLC22A1, SMAD2, SMC2, SMURF2, SMYD2, SNRPB, SPTAN1, STAT1, STMN1, TAF6, TARDBP, TCF3, TK1, TNFRSF19, TP53, TPX2, UBQLN4, YWHAB, ZMYND8, ZNF451

Column: pone.0018516.s002.xls-Initially_from_BCLC_stage_B_HCC-Protein2
Genes (112): ABCC3, AGTR1, ANPEP, APOA1, APOF, ASL, AURKA, BMPR2, C1QA, C1QB, C1QTNF1, C5, CBS, CCL5, CCNA2, CD14, CDH1, CDK6, CETP, CKS1B, CSF2RB, CTNNB1, CTPS2, CYBA, CYP3A7, DNMT3A, DPT, EHD3, EHMT2, EPOR, ESR1, EZH2, FAS, FCGR2B, FIGNL1, GIPC2, GMNN, H2AZ1, HAVCR2, HELLS, HIGD1A, HLA-DRA, HSP90AB1, IDO1, IFI16, IFT57, IGFBP3, IGFBP5, INSR, ITGAV, JUNB, KCNK1, KHDRBS1, KPNA2, KPNB1, LCP2, LOX, LYN, MAFB, MBL2, MBP, MCM3, MCM6, MCM7, MED1, MKI67, MME, MTMR2, NASP, NBN, NCOR1, NPR2, OLFML3, PBXIP1, PDGFC, PLEK, POU2AF1, PPARA, PPARGC1A, PRKAR2A, PRKCB, PRMT2, PROS1, PRPF40A, PRUNE1, PTK2, PTPRC, RAD54B, RGS2, SCAMP1, SDSL, SETDB1, SFN, SLC40A1, SMAD2, SMC4, SNRPB, SORL1, SOS1, SQSTM1, STAT1, SULT1E1, TAF6, TGFBR1, TP53, TPD52L1, TPX2, TRAF5, TSPAN1, UBAP2L, UBQLN4, VWF

Column: pone.0018516.s002.xls-Initially_from_BCLC_stage_C_HCC-Protein1
Genes (598): AATF, ABCC9, ABCG1, ABCG8, ABHD5, ACAA2, ACADM, ACOX1, ACY3, ADAM9, ADCY7, ADRB2, AGL, AGR2, AKAP12, AKAP9, AKR7A3, ALB, ALDH5A1, ALDOA, ANAPC7, ANG, ANPEP, ANTXR2, ANXA2, ANXA3, AP2B1, APOA1, AR, ARHGEF11, ARHGEF3, ASAP1, ASAP2, ASPM, ATIC, ATP1A1, ATP6AP1, ATR, ATXN1, AURKA, AURKB, AVPR1A, AZGP1, BAG2, BARD1, BCL2A1, BCL2L10, BCOR, BCR, BIN1, BIRC3, BIRC5, BLM, BMP2, BMPER, BSG, BUB1B, BUB3, C1R, C1S, C4BPB, C6, C8B, CA12, CACYBP, CAD, CANT1, CAPN3, CARF, CASP8, CBFA2T2, CBL, CBX1, CBX3, CBX5, CCL21, CCL5, CCNB2, CCNE1, CD36, CD8A, CDC20, CDC25B, CDC25C, CDC42EP5, CDC45, CDC5L, CDC6, CDC7, CDCA8, CDK14, CDK16, CDK4, CDK5, CDK6, CDKN2A, CDKN2C, CEBPD, CENPF, CENPH, CEP55, CFH, CFI, CFL1, CFLAR, CFP, CHEK1, CHMP4C, CHTF18, CKAP5, CKS2, CLEC3B, CLEC4M, CLK2, CLSTN1, CNOT6, COIL, COL4A2, COL4A5, COMT, CPAP, CPE, CPSF1, CPSF6, CRLS1, CRYAA, CSE1L, CSNK1D, CSNK1E, CSRP1, CTLA4, CYB5A, CYC1, DAB2, DACH1, DAXX, DBF4, DBN1, DCXR, DGAT1, DGKZ, DMD, DNAJB9, DNMT1, DNMT3A, DOCK8, DPP4, DTNA, DVL3, DYRK2, EDIL3, EED, EGR1, EHHADH, EID2B, EIF3E, EIF4G3, ENO1, EPAS1, EPDR1, EPRS1, ESR1, ETV4, EXOSC4, EZH2, F11, F12, F2, F5, F7, F8, F9, FADD, FANCD2, FANCI, FAS, FBLIM1, FBN1, FBXO5, FCGR1A, FEN1, FEZ1, FN1, FNTA, FOS, FOXM1, FXYD1, FZD7, G6PD, GADD45A, GADD45B, GADD45G, GBP2, GCDH, GCHFR, GFRA1, GGA1, GGA3, GGH, GHR, GLA, GLMN, GNA12, GNA14, GNAO1, GNE, GNMT, GPAA1, GPD1, GPD2, GPHN, GPSM2, GRB2, GREM2, GRIA3, GRK5, GRN, GSTA1, GZMA, H2BC21, HABP2, HDAC2, HDAC6, HEATR1, HGS, HIP1, HK2, HMGA1, HOMER2, HRAS, HSF1, HSF2, HSPA1A, HSPA2, HSPA4, HSPB1, HSPB8, HSPD1, HSPH1, HTRA2, ID2, IDO1, IGF1, IGF2, IGFALS, IGFBP3, IGFBP5, IL18R1, IL1RAP, IL2RB, ILF2, INSR, IRAK1, IRAK2, IRF1, IRF5, ITCH, ITGA2, ITGA6, ITGB3BP, ITGB8, ITK, ITPR2, JUN, JUNB, KCNK1, KCNMA1, KHDRBS1, KHDRBS3, KIF15, KIF23, KIF2C, KIF4A, KIF5B, KIT, KITLG, KLKB1, KLRD1, KNG1, KPNA2, KPNB1, KRT19, KSR1, LASP1, LBR, LCAT, LCK, LCN2, LCP2, LEF1, LGALS4, LMAN1, LMNA, LMNB1, LYN, MAGI2, MAP2, MAP3K5, MAP3K7, MAP4K4, MAPK1, MAPK13, MAPK9, MAPKAPK2, MATN2, MCM10, MCM2, MCM3, MCM4, MCM5, MCM6, MCM7, MDC1, MED1, MED12, MED24, MED28, MELK, MEP1A, MID1IP1, MIF, MINK1, MKI67, MLLT3, MLLT6, MMAA, MMP1, MMP12, MMP2, MMP9, MPDZ, MRGBP, MRPL10, MST1, MTHFD1, MVP, MX1, MYEF2, NAP1L1, NASP, NCAPG, NCAPH, NCOA2, NCOA3, NCOA6, NCOA7, NCOR1, NDE1, NDRG1, NEK2, NEU1, NFATC3, NFYA, NLRP1, NME1, NOTCH3, NPM1, NPR3, NQO1, NR0B2, NR1H4, NR1I2, NR1I3, NR2F1, NR3C2, NR5A2, NRCAM, NTS, NUP62, OPTN, ORC6, OSBPL3, PABPC1, PAFAH1B3, PAG1, PAIP2B, PAK1, PAPSS1, PBX2, PCDH17, PCNA, PDE2A, PDLIM5, PEBP1, PER1, PER3, PHLDA1, PIAS3, PIK3R1, PKM, PLA1A, PLAG1, PLAT, PLCG1, PLG, PLK1, PLK4, PLP2, PLPP3, PNMA1, POLA1, POLR2K, PON1, PPARA, PPARGC1A, PPIA, PPM1A, PPP1R9A, PRIM1, PRKAG2, PRKAR2A, PRKAR2B, PRKCA, PRKCB, PRKCD, PRKCE, PRKDC, PRMT6, PRPF40A, PRSS2, PRUNE1, PSMB9, PSMD4, PSME3, PTBP2, PTCH1, PTK2, PTMA, PTN, PTPN1, PTPRC, PYCR3, PZP, QDPR, RAB17, RAB27A, RAB3IP, RACGAP1, RAD1, RAD54B, RALA, RALBP1, RALGDS, RAMP3, RAN, RAP1GAP, RASAL2, RB1CC1, RBP1, RECK, REPS2, RFC3, RFX5, RGS2, RIPK2, RIT1, RNPS1, ROBO1, RPS6KA3, RRAS2, RRM2B, RXRA, S100A10, S100A11, S100A8, SAP130, SAP30, SBF1, SCG5, SELENBP1, SEPTIN8, SERPINA1, SERPINA5, SERPINB9, SERPINC1, SERPINE2, SERPING1, SERPINI1, SETDB1, SF3B4, SFN, SGK3, SGTB, SH3RF1, SHARPIN, SHBG, SHC1, SHCBP1, SIX1, SKAP1, SKAP2, SLC16A1, SLC16A2, SLC16A3, SLC4A7, SLC7A11, SMAD2, SMAD5, SMARCA2, SMARCA4, SMARCC1, SMARCE1, SMC2, SMC4, SMURF2, SMYD3, SNAP25, SNRPA, SNRPD2, SOCS7, SORBS2, SORD, SOS1, SOX9, SPAG4, SPAG5, SPC25, SPEN, SPHK1, SPRY2, SPTAN1, SSB, STAT1, STIP1, STK17A, STK17B, STK3, STK39, STXBP6, SUB1, SULT1E1, SYNCRIP, SYNE1, SYNJ2, SYT1, SYT9, TACC3, TAF1A, TAF6, TAX1BP3, TBCB, TCEA2, TCERG1, TES, TFPI, TGFB1, THBS1, THY1, TIAM1, TJP2, TM4SF1, TMF1, TMSB10, TNC, TNFRSF10A, TNPO1, TOB1, TOLLIP, TOPBP1, TP53, TP53RK, TPM2, TRAF5, TRIM24, TRIM39, TRIM6, TRIP13, TRPC1, TRPV2, TTF2, TTR, TUBA1B, TUBB4B, TUBG1, TXNRD1, U2AF2, UBE2I, UBE2Z, UBQLN4, UBR5, UCK2, UPP2, UTP14A, VIM, VIPR1, WASF1, WASF2, WWC1, XK, XPO5, YES1, YWHAB, YWHAG, YWHAZ, ZBTB21, ZFPM2, ZHX2, ZWILCH

Column: pone.0018516.s002.xls-Initially_from_BCLC_stage_C_HCC-Protein2
Genes (593): ABAT, ABCG1, ABCG5, ABI2, ACADM, ACBD3, ACY3, ADA, ADD3, ADH1A, ADH1B, ADRB2, AFF3, AFP, AKAP9, AKR7A3, AKT1S1, ALDH2, ALDOA, AMBP, ANXA2, AP2B1, APOA1, APOA4, APOB, APOBEC3G, APOC3, APOH, AR, ARID4B, ASAP2, ASCL1, ATIC, ATP1A1, ATP6AP1, AURKA, AURKB, BAAT, BAG3, BARD1, BAX, BCAT1, BCL6, BCR, BIN1, BIRC3, BIRC5, BKGD, BMP2, BMPR2, BRD7, BSG, BTG3, BUB1, BUB1B, C1QA, C1R, C5, CA12, CAD, CANT1, CAPG, CAPN3, CASP1, CASP2, CASP8, CBL, CBX3, CBX4, CBX5, CCL2, CCL5, CCNA2, CCNB1, CCNE1, CD163, CD27, CD3E, CDC20, CDC25B, CDC25C, CDC42, CDC45, CDC5L, CDC6, CDC7, CDC73, CDCA8, CDH1, CDK16, CDK4, CDK5, CDK5RAP2, CDK6, CDKN2A, CENPA, CENPE, CENPF, CENPH, CEP70, CFB, CFH, CFL1, CHEK1, CHMP4C, CKAP2, CKAP5, CKS1B, CLDN1, CLEC3B, CLK2, CLSTN1, CNOT6, COL1A1, COL1A2, COL4A1, COL4A2, COL4A5, CPB2, CPNE2, CPSF6, CPT2, CRP, CRYAA, CS, CSE1L, CSF2RB, CSNK1D, CSNK1E, CSRP1, CTLA4, CTSA, CTSB, CTSS, CUL4A, CXCL10, CXCL2, CXCL5, CXCL8, CYC1, CYP3A4, CYP4F2, CYP4F3, CYP7A1, DAB2, DAXX, DBN1, DCN, DCXR, DGAT1, DMD, DNAAF5, DNMT1, DNMT3A, DVL3, DYNC1H1, ECT2, EED, EID2B, EIF3E, ENAH, ENO1, ENO3, EPOR, ESR1, EXPH5, EZH2, F12, F13A1, F2, F2RL1, F7, F8, F9, FABP4, FANCD2, FANCG, FBP1, FCGR1A, FEN1, FERMT2, FEZ1, FKBP1A, FN1, FNTA, FOS, FOXM1, FUS, FYN, G6PC1, G6PD, GADD45A, GADD45G, GBP3, GCDH, GCH1, GGA3, GGH, GHR, GJA1, GLA, GLS2, GLYAT, GNA12, GNAI1, GNAO1, GPAA1, GPC3, GPHN, GPM6A, GRB2, GSPT1, GSTA1, GTPBP4, H2AX, H2BC21, H3C10, HBA1, HCLS1, HDAC2, HDAC6, HGF, HGFAC, HGS, HIP1, HMGA1, HMGB2, HMGN1, HOMER1, HPX, HRAS, HRG, HSD17B4, HSF1, HSF2, HSP90AB1, HSPA1A, HSPA1B, HSPA4L, HSPB1, HSPB8, ICAM3, ID2, IFI16, IFNAR1, IGF2, IGFBP1, IGFBP3, IGFBP4, IGFBP5, IL1RAP, IL6ST, ILF3, INSR, IRAK2, IRF1, IRF5, ITCH, ITGA6, ITGAV, ITK, JUN, KALRN, KANSL1, KCNJ8, KCNMA1, KHDC4, KHDRBS1, KHDRBS3, KIF15, KIF23, KIF2A, KIF2C, KIF5B, KIT, KITLG, KLKB1, KLRD1, KNG1, KNTC1, KPNA2, KPNB1, KRT19, KSR1, LAMA4, LASP1, LBR, LCK, LCP2, LEF1, LIFR, LIMA1, LMNA, LMNB1, LPA, LTK, LYN, MAGI2, MAML2, MAOA, MAP1B, MAP2, MAP2K1, MAP3K5, MAP3K7, MAPK1, MAPK9, MARCKS, MASP1, MASP2, MATR3, MBP, MCM10, MCM2, MCM3, MCM4, MCM5, MCM6, MCM7, MDC1, MED1, MED12, MED14, MED28, MEP1A, METTL8, MID1, MIF, MIF4GD, MKI67, MLLT3, MME, MMP1, MMP12, MMP9, MMUT, MPDZ, MRPL10, MRPL9, MSH2, MSI2, MST1, MT2A, MTHFD1, MTMR2, NBN, NCAPD2, NCOA2, NCOA3, NCOA6, NCOR1, NDC80, NDE1, NELFE, NES, NFATC3, NFYA, NGFR, NIPBL, NLRP1, NME1, NPM1, NPR3, NQO1, NR1H4, NR1I2, NR2F1, NR3C2, NRCAM, NTAQ1, NUF2, OPTN, ORC6, PABPC1, PAFAH1B3, PAK1, PBLD, PBX2, PCBP2, PCK1, PCNA, PDCD5, PDE2A, PEA15, PEBP1, PER1, PIAS3, PIGR, PIGU, PIK3R1, PKM, PLAT, PLAUR, PLCB1, PLCG1, PLD1, PLEKHF2, PLG, PLIN2, PLK1, PLK4, PLP2, PLSCR4, POLA1, POLR2K, PPARA, PPARGC1A, PPIA, PPM1A, PPP1R16A, PPP1R9A, PPP2R1B, PRC1, PRKAB1, PRKAG2, PRKCA, PRKCB, PRKCD, PRKCE, PRKDC, PROS1, PROZ, PRPF40A, PSME3, PTBP2, PTCH1, PTK2, PTMA, PTN, PTP4A3, PTPN1, PTPRB, PVALB, PYCR3, QDPR, RAB17, RAB4A, RACGAP1, RAD54B, RALA, RALBP1, RAMP3, RAN, RAP1GAP, RAP2A, RECK, REPS2, RET, RFC3, RFC4, RGS1, RGS10, RHOB, RHOQ, RIF1, RIPK2, RPS6KA3, RRAS2, RRM2, RRM2B, RUNX3, RXRA, S100A10, S100A11, S100A8, S100P, SAA1, SAP30, SCD, SCP2, SELE, SEMA6A, SEPTIN4, SEPTIN8, SERPINA1, SERPINA5, SERPINA7, SERPINC1, SERPINE1, SERPING1, SERPINI1, SETDB1, SF3B4, SFN, SH3KBP1, SHARPIN, SHBG, SHC1, SIX1, SLC1A1, SLC2A2, SLC44A5, SLC4A4, SLPI, SMAD2, SMARCA4, SMARCE1, SMS, SMURF2, SNAP25, SNRPA, SNRPD1, SNRPD2, SOCS3, SORD, SORT1, SP100, SPAG4, SPARC, SPP1, SSB, SSX2, STAM, STAMBPL1, STAT1, STK17A, STK17B, STK3, STRN4, SUB1, SULT1E1, SYNCRIP, SYNE1, SYNRG, SYT1, TACC3, TAF1A, TAF4, TAP1, TAX1BP3, TBXA2R, TCEA2, TCERG1, TCF3, TERF1, TES, TFPI, TGFB1, TGFB1I1, TGFBR1, TGS1, THBS1, TIAM1, TM4SF1, TMOD1, TMPO, TNFRSF10D, TNFRSF25, TOB1, TOLLIP, TOP2A, TOPBP1, TP53, TP53BP2, TPD52L1, TRAF5, TRIM22, TRIM24, TRIM28, TRIM39, TRIM59, TRIM6, TRIP13, TRPC1, TRPV2, TRRAP, TTF2, TTR, TUBA1B, TUBA4A, TUBB3, TUBG1, U2AF2, UBE2I, UBQLN4, UBR5, UCK2, UPF3B, UTP14A, UTRN, VAV3, VIM, VIPR1, WDR47, WNK1, XRN1, YES1, YWHAB, YWHAG, YWHAZ, ZFP36, ZFP64, ZHX2
